Paper: PMC3681627
Source: Rummagene, which extracts columns of genes from supplementary tables. Genes are given as human symbols even where the study used another organism, and not in the table's order.

Column: 1479-5876-11-133.nxml--Unnamed_0
Caption: rest of the target genes were not significantly different between groups of patients (Table **3**)  Adipokine and gene expression levels in PCOS-NAFLD group and non-PCOS NAFLDM65, U/LM30, U/LAdiponectin, μg/mlResistin, ng/mlInsulin (MicroIU/ml)ACACASREBF1NINSORBS1FBP1PPP1CARAF1ACOX1PPARGLDLR
Genes (10): ACACA, ACOX1, FBP1, LDLR, NIN, PPARG, PPP1CA, RAF1, SORBS1, SREBF1
